Source: Rummagene, which extracts columns of genes from supplementary tables. Genes are given as human symbols even where the study used another organism, and not in the table's order.

Genes (37): ITGA6, PHLDA2, SERINC2, KRT23, ISYNA1, PERP, SPINT1, HMGB2, TEAD4, ELF5, DUSP9, XAGE3, TCEAL9, STMN1, IFI6, SMAGP, FOLR1, FXYD3, VGLL1, EFEMP1, TINAGL1, PEG10, PKIB, MLLT1, LRP6, TP63, BCAM, PAGE4, CSF3R, SPINT2, MGST3, BEX3, CDO1, SLC22A11, CLDN4, TUSC3, SLC2A1
Column: 41419_2020_2884_MOESM10_ESM.xlsx-Cytotrophoblast_Markers-CTNNB1
Caption: extracted using the Direct-zol RNA Isolation Kit (Zymogen) according to manufacturer’s protocol (n = **2**)  Table 2

Genes (49): C12orf75, FN1, GCSH, MFAP5, SLCO4A1, NOTUM, PTPRF, BZW2, MMP2, ADM, TPM1, CKS1B, CCNB1, LY6E, CAPN6, EFNA1, FSTL3, SLC16A3, PGF, QSOX1, JPT1, DIO2, FLT1, ITGA5, PPP1R14B, MT1E, CDKN1C, FZD5, HPGD, HAPLN3, TUBA1C, KRT8, CD9, CCNE1, PRSS8, TAGLN2, IGF2, S100P, C1QTNF6, CA2, ADAM12, HLA-G, KRT19, EBI3, ASCL2, ITGA1, ISM2, XAGE2, TFPI
Column: 41419_2020_2884_MOESM10_ESM.xlsx-EVT_Markers-FGFR2
Caption: extracted using the Direct-zol RNA Isolation Kit (Zymogen) according to manufacturer’s protocol (n = **2**)  Table 2

Genes (35): SDC1, S100P, CSF3R, SLC2A1, CSH1, SPINT1, KRT18, EZR, HMGB3, HSD3B1, CLDN4, KRT8, RAB11A, INHA, XAGE3, XAGE2, CLDN7, RASA1, TINAGL1, GATA3, CLIC3, TFAP2A, ANXA1, GDF15, CGA, SPINT2, LYPD3, NECTIN4, PSG1, CYP11A1, TMEM40, ERVW-1, HSPB8, CYP19A1, TSC22D1
Column: 41419_2020_2884_MOESM10_ESM.xlsx-Syncytiotrophoblast_Markers-CGA
Caption: extracted using the Direct-zol RNA Isolation Kit (Zymogen) according to manufacturer’s protocol (n = **2**)  Table 2

Genes (80): PPARG, CDH5, ITGB1, ITGA4, CGB5, CXCL12, CDX2, CGB7, MUC15, FGFR3, NUPR1, SLC38A3, ITGA6, ABCG2, DLX4, IGF2R, EFNA1, ERVV-1, CDH1, MMP2, ERVW-1, ADGRG1, GABRP, VTCN1, XAGE2, DLX3, CCR7, LCP1, ITGA1, PRR5, CEBPA, MFAP5, ELF3, HLA-G, CGB8, CYP11A1, ID2, CEBPB, PPARD, TRPV2, TGM2, HSD3B1, ERVV-2, SLC13A4, TFAP2A, WHR1, ITGB6, DEPP1, PSG4, MRGPRX1, KRT23, GATA3, MAFK, ITGA5, INSL4, S100P, GMNN, HEY1, OVOL1, PTGS2, MXD1, GATA2, LGALS16, EGFR, MMP9, CYP19A1, PGF, LAMA1, HOPX, VGLL1, PRKCH, GCM1, TFAP2C, SLC40A1, SPNS2, ERVFRD-1, MSX2, PAPPA2, LHB, COBLL1
Column: 41419_2020_2884_MOESM9_ESM.xlsx-General_trophoblast_markers-KRT7
Caption: manually curated custom gene sets of general trophoblasts, CTs, EVTs, or STs (Supplementary Tables **1**)  Table 1

Genes (84): ERVV-1, MUC15, HOPX, SLC13A4, ITGA5, FZR1, TFAP2C, FGFR3, PRR5, ITGA1, WHR1, MMP2, CGB3, PGF, ERVV-2, HEY1, PLAA, VGLL1, LGALS16, MRGPRX1, INSL4, CYP19A1, GMNN, KRT7, HLA-G, OVOL1, ALPP, SPNS2, MFAP5, ID2, CXCL12, ITGB1, MAFK, ABCG2, HSD3B1, COBLL1, EGFR, CGB8, PTGS2, CGB7, PAPPA2, PRKCH, DLX3, MXD1, PSG4, PPARD, LHB, LAMA1, CCR7, SLC38A3, CYP11A1, XAGE2, MMP9, DLX4, ERVW-1, ITGB6, CEBPB, IGF2R, MSX2, CDX2, ADGRG1, GABRP, SLC40A1, VTCN1, CGB5, CDH1, NUPR1, CDH5, GATA3, LNPEP, S100P, GCM1, TFAP2A, PPARG, CEBPA, ELF3, EFNA1, KRT23, DEPP1, ITGA6, TGM2, TRPV2, TOX4, GATA2
Column: 41419_2020_2884_MOESM9_ESM.xlsx-Sheet1-ITGA4
Caption: manually curated custom gene sets of general trophoblasts, CTs, EVTs, or STs (Supplementary Tables **1**)  Table 1

Genes (134): LRP1B, FYB2, WLS, HAND1, PRAMEF12, SPAM1, TMEM132E, MEIS1, MUC15, C10orf71, DDC, SLC8A1, SH3TC1, TRIML1, DIRAS3, KCNJ13, DLX3, CHI3L2, FOXE3, SMIM5, CDH10, FOXF2, LHFPL6, GJB6, TBX2, VGLL1, FOXI1, AMER2, PKDCC, MAB21L3, PPARG, CASQ2, SCN7A, GATA2, FEZF2, TREH, LMOD2, ZBTB7C, TNFSF8, MGAM2, GC, LRP2, KRT80, MSX1, CLIC5, ISL1, GREB1L, KCNV1, VIT, SLC17A6, TFAP2B, ATP6V1B1, ACP3, TLR7, TCAF2, LYPD2, TFAP2A, KANK4, UPK2, FGG, GLRA3, DLC1, HOXC13, TMPRSS4, SLC12A3, HABP2, MS4A4A, P2RY6, CNTN4, LMO1, OLFML1, ACADL, ENPEP, PRTG, HOXB2, FRMD7, BARX2, DLX6, ATP12A, ERP27, KCNA4, RARB, EPAS1, CCR1, ATP6V0D2, PKP1, SEMA6D, HOXB6, LIX1, NEUROG1, TRIM55, TRIM17, SPNS2, PLCE1, WNT6, PGCKA1, CCR7, ZNF750, DLX5, DIO2, SULT2A1, HMGCS2, NKX2-3, PLA2G12B, SP6, MSX2, MEIS2, NKX2-6, TNNT3, FGB, TTR, HOXB5, PDZRN4, HOXB3, SLC6A4, FYB1, GATA3, SGCZ, FAM89A, HOXA1, VTCN1, COL19A1, CDX2, LOC102724197, ATP6V1C2, CSF3R, PRRT1B, SCML4, PSCA, ARHGEF38, CRYBA1, TBX3, HAPLN1, MYCT1
Column: 41419_2020_2884_MOESM11_ESM.xlsx-BMP4_Resposive_genes-GENE_SYMBOL
Caption: (BBDuk), mapping (STAR), and expression quantification (featureCounts), respectively. Reads were mapped to Homo sapiens GRCh**3**  Table 3

Paper: PMC7438493
